Paper: PMC9841036
Source: Rummagene, which extracts columns of genes from supplementary tables. Genes are given as human symbols even where the study used another organism, and not in the table's order.

Column: mmc2.xlsx-Sheet1-Uniprot_gene_ID
Caption: Supplementary material
Genes (221): ABCG1 ACAT1 ADGRE1 AIFM2 AKR1B10 AKT1 ALPP ANGPT1 ANGPT2 APOA1 APOB APOC1 ATXN1 BAX BCL2 BCL2A1 BDNF BECN1 BGLAP BIRC2 BIRC3 BMAL1 CAMP CARD6 CARD9 CASP1 CASP12 CASP3 CASP8 CASP9 CCL11 CCL2 CCL20 CCL25 CCL3 CCL4L1 CCL5 CCR2 CD14 CD34 CD4 CD40LG CD44 CD74 CDH5 CHUK CLEC4E COL21A1 COL3A1 CRP CRY1 CRY2 CSF1 CSF2 CSF2RA CSF3 CTSG CX3CL1 CXCL11 CXCL12 CXCL13 CXCL8 CXCL9 CXCR4 CYBA CYBB CYCS DDIT3 DECR1 DMBT1 EDN1 EDNRA ELAVL1 ELN ELOVL6 ETS1 F2RL1 FAS FGA FGB FGF2 FOS GAPDH GAS6 GJA4 HBEGF HMGB1 HNRNPD HSPA1A HSPA5 HSPA8 HSPD1 IBSP ICAM1 IFNB1 IFNE IFNG IGF2BP1 IGFBP1 IL10 IL12A IL12B IL13 IL17RA IL17RB IL18 IL1A IL1B IL1R2 IL2 IL21 IL22 IL23A IL3 IL4 IL5 IL6 IL7 IL9 IRAK1 IRAK2 IRF5 IRF7 ITGA2 ITGA5 ITGB2 ITGB3 JUN KALRN KLF2 LCN2 LEP LIPG LTA4H LTF LY96 MAP1LC3A MAP1LC3B MAPK1 MAPK8 MARK2 MCAM MEFV MIF MMP3 MMP9 MPO MSR1 MUC13 MYD88 NCF1 NFKB1 NFKBIA NLRC4 NLRP1 NLRP3 NOD1 NOD2 NOS2 NOX4 NPY NR1D1 NR1D2 OLR1 OR1B1 PARD3 PDGFD PECAM1 PER1 PER2 PER3 PLA2R1 PLAT PLAU PPARA PRKAR1B PRKCA PSTPIP1 PTGS2 PYCARD RAMP1 RASL11B RELA RELB RIPK1 RUNX2 RXRA SCARB1 SCARF1 SCN9A SELE SERPINB1 SERPINB2 SERPINE1 SGPP1 SLC2A9 SLPI SNAI2 SPP1 TAGLN TGFB1 TGFB2 THBS4 TICAM2 TIMP1 TIMP2 TLR1 TLR2 TLR4 TLR6 TLR9 TNF TNFRSF8 TRAF1 TRAF6 TRPV4 UBE2V1 VCAM1 VWF XCL1 ZFP36
